Gene lists read by software from the paper's tables and supplementary files (Rummagene). Names were converted to human gene symbols, whatever the organism studied; row order is not kept.

Genes (12): CD14, CD28, FAS, PTPRC, FCGR3B, NCAM1, IL3RA, CD19, CD4, CD27, CD8A, CCR7
Column: v1.xml-Table_1-Antibody

Paper: PMC6423980
